Source: Rummagene, which extracts columns of genes from supplementary tables. Genes are given as human symbols even where the study used another organism, and not in the table's order.

Genes (7): ACAN, ACTB, COL10A1, COL1A1, COL2A1, RUNX2, SOX9
Column: biomolecules-10-00052.nxml--Gene
Caption: (ACAN), and RUNX2, a hypertrophic transcription factor (all human, primer sequences are shown in **Table 1**)  qRT-PCR primer sequencesCOL1A1ReverseCOL2A1COL10A1SOX9ACANRUNX2ACTB

Paper: PMC7023234
